Paper: PMC11665337
Source: Rummagene, which extracts columns of genes from supplementary tables. Genes are given as human symbols even where the study used another organism, and not in the table's order.

Column: mmc1.pdf-2-TMEM55B; mmc2.pdf-10-TMEM55B
Genes (38): RBM42, CATSPERD, ZNF576, CYB5D1, CD164, HNRNPH2, MPND, CALR, MRPS18B, ORC6, ZBTB37, SHPK, ZBTB5, GET3, SRSF2, USP5, LIN37, NFKBIB, QPCTL, IER5, WBP1, CCNYL1, TRAPPC6A, SWSAP1, APEX1, RIMOC1, UBTD1, ZNF181, RIBC1, SNRPD2, TRAF7, DCPH1, GLA, TMEM116, BLOC1S3, DXO, ZNF687, C19orf47

Column: mmc1.pdf-2-MRPL54; mmc2.pdf-10-MRPL54
Genes (37): HPS5, PABPN1, KLRG1, ETF1, CNPY4, YBX1, THAP5, UBAP2L, CNOT1, SKA2, RPS12, EPM2AIP1, MBTD1, POLR1G, CREB3L4, FNIP1, VMA22, ATP5MC1, HNRNPD, BCLAF1, CD2BP2, CDK5, ZNF865, COX14, MLH1, OSGEP, KIF20A, PRR3, GIPC1, H4C8, HMGN1, GTF2H1, SERBP1, UVSSA, DOLK, EXOC8, ATF2

Column: mmc1.pdf-2-ELK1; mmc2.pdf-10-ELK1
Genes (38): MLX, SPAG5, TCEANC2, LTAP1, AP5Z1, CEP162, HNRNPDL, SRSF1, GTF2F1, HSPA9, DCLRE1B, C7orf25, UVRAG, SIRT1, POLR2A, NPAT, ODAD3, TOP3A, CAPN10, BUB3, FAM76A, SFR1, WDR75, PSME3IP1, MIEN1, C1orf174, GLYR1, PHB1, TSR3, RPL19, HMBOX1, ZNF345, RELL1, CEP95, PSMB3, CDV3, DUS3L, UQCR11

Column: mmc1.pdf-2-SGTA; mmc2.pdf-10-SGTA
Genes (38): RPS28, FEN1, DESI1, LAMTOR4, RPS26, FOXM1, DNAJC16, PLEKHH3, SOCS5, GANC, TSNAX, PSMD10, PMVK, SLC20A1, POLE3, UBE2C, ATP6V1G1, MTF1, TMTC3, RPA1, VPS33A, M6PR, EIF3A, ARID4A, ZNF318, PNISR, AKR7A2, ZNF706, AP4B1, CSTB, RPL9, PHF5A, UBL5, FAM168B, YIF1A, UBE4B, RBM39, SLC2A4

Column: mmc1.pdf-2-ZFYVE16; mmc2.pdf-10-ZFYVE16
Genes (38): TMEM59, WDR3, CNPY3, LCN12, PRELID1, FAF1, OTUD1, NBR1, PPP1R15B, NAGA, ATP6V0B, PQBP1, RPL39, NGRN, MDH1, DNAJC13, AATF, EXOSC1, MAX, FBXO17, RRAGC, RPAIN, FGFR1OP2, WDR77, SPRING1, S100A1, ALDH3A2, CCT8, ZMAT5, SNX12, SH2B3, DCTPP1, TIMM17B, AHSA1, EME1, PRDX6, NOL6, COMMD4

Column: mmc1.pdf-2-CC2D1B; mmc2.pdf-10-CC2D1B
Genes (38): MMS19, SDR39U1, ZNF526, RMND1, LAMP1, TOGARAM1, TMEM185B, TMEM131, TXLNG, ARPC5, DACT3, RNF41, PRPF38A, HSPA13, PIAS4, ALDH6A1, PET100, ULK3, RUVBL2, SUPV3L1, DNAJB9, CHCHD4, IMP4, RPL23, ALOXE3, AP4M1, UBE2Q1, ENKUR, BAX, PARP6, CENPL, BLOC1S1, HSP90B1, THNSL1, HMGN4, HACL2, ZNF503, UBE2S
